Paper: PMC7919457 (part 3 of 4)
Gene lists read by software from the paper's tables and supplementary files (Rummagene). Names were converted to human gene symbols, whatever the organism studied; row order is not kept.

Column: supp_gr.257246.119_Supplemental_Table_S4.xlsx-S4D_InFusion-Unnamed_23
Caption: Supplemental Material
Genes (1633): PSMD6, CIT, CNTNAP2, BACH1, CENPW, HACL1, CLDN11, FAM171A1, AFF2, NEDD9, RCN1, PLCB4, KCNH5, MCTP1, SUDS3, BCLAF3, RPGRIP1, USP3, ORMDL1, FAM185A, PPDPF, TYRP1, CARD11, LSM12, SORCS1, CLASP2, EIF4G3, MAGI2, AP3D1, S100A16, CPQ, EXOSC5, ATP6V1B1, CADPS2, GSN, ANO7, NOP9, FHIT, DENND5B, EHBP1, EEF1AKMT2, P4HA1, RGS6, SPTLC2, GTF3C2, ANKRD11, PSMD5, FANK1, SLIT3, CIP2A, YIPF4, DYNLT5, CEP250, GPC6, PAPOLG, SMAD2, MGAT4C, SETD2, RMC1, CAPRIN2, CTSS, EML5, UBE2D2, ARL13A, PTPRD, WDR49, NISCH, FAM9B, XPO1, TREM2, ZNF226, ANK2, BEND7, SET, AGBL1, MVK, CSMD1, TRIM24, UBE2C, SLC22A15, PTPRF, HADHA, ZNF544, FBXL20, TMEM31, TMEM268, GSPT1, ARFGAP3, TIGD4, ACSL4, CHUK, MYO3B, CERS6, TRAPPC9, SSUH2, LMAN2, TET1, BTF3, TMEM94, SEPTIN8, RGPD1, SETBP1, SUMF1, TUSC3, RPS14, C19orf47, VIPR1, TUBB6, PPP1R12A, NONO, SMC1A, TLE6, RNF213, VAPB, DLGAP4, USP42, ALKAL2, FSIP2, NLRP3, USP11, NCOR2, PNPLA2, C1QC, ARHGEF38, BCAS3, MICOS10, LRRC34, MARCHF3, BMPER, ATP8B1, RPL30, GID4, OR2L13, SMC4, RIPOR1, CUX2, SRRT, ICAM5, HMOX1, TAF4B, IL1RAPL2, UACA, MZT2B, RPL39L, LRRFIP1, ZBTB9, MYO9A, CAMTA1, ZNF790, POU6F2, CAPN15, BRIP1, YTHDC2, NFAT5, HYDIN, CAPZA1, TMPRSS2, RNF152, CFAP77, CR1, NAALADL2, FGD4, CTNNBIP1, GLG1, GRM1, MGME1, IQGAP2, BRI3BP, PPP1R42, LRRC4C, SLC35E3, ARFGEF2, DDX59, GATAD2A, FAM20A, KCTD8, GATA3, ECT2L, VPS13D, MICU2, EFHB, STARD3, BRD4, AHCYL2, LRMDA, HDAC8, YEATS4, GTF3C1, GIMAP6, PLXNA3, PDE4B, CPSF6, INPP5F, KDM4C, ERG, SLC45A3, TCF3, PPP6R2, TRIT1, EMCN, ARHGAP32, FOXD2, TBC1D13, GNB1, AFF4, ECT2, LDLRAD4, DAPK1, APOBEC3G, SEMA5A, DLD, RIC1, RBL1, SMAP1, ZNF248, SNX25, C11orf65, PRICKLE2, BRCA1, AP1G1, SNRK, FRMPD4, PPP2R5E, TXLNG, MAP3K1, CYTH1, PTPN22, BLVRA, ADCY9, CTNNA3, RBM6, CLMP, SF1, NLRP11, H2BC17, RELL1, NTN1, SOX6, ADAMTS12, ZC3H18, PIP4K2A, CACHD1, CCDC6, CENPE, FANCC, LAMB4, UTP20, SUCLG2, ZC3H11A, PRKCI, P2RY6, STRN3, YARS1, SAPCD2, MECOM, NRCAM, CHAD, GRB2, YIF1B, C1QTNF1, CTNNB1, MRPL40, GNA15, LYST, CCDC28A, CRHR2, HNRNPA2B1, LZTS1, DYNC2H1, RAPH1, DRG1, SYT9, DPF3, GON4L, TRMO, RNF212B, PASD1, D2HGDH, MAPKAPK3, METTL21A, TAF4, PHLDB1, AHR, LEF1, CSMD2, PCDH9, LRRC37B, PPP6C, CREB5, BLM, CDH4, EPM2A, NFATC2IP, HAO1, ZSCAN5A, ATP1A1, SS18, MIDN, HDAC1, ART1, FBN2, FMN1, FBXW4, AK5, UNC119B, DDX60L, HOXD3, SMIM11, NANP, KIAA1217, DHRS1, RAPGEF5, TJAP1, TIAM2, SLC25A24, CHL1, B3GAT2, FOXA1, DIDO1, TECR, ANKS1A, MDGA2, CHIA, TLE1, LHX6, CDKN2A, ZNF551, CTDSPL2, MAGT1, TRAM1, BRDT, CALHM4, RTF1, ALDH1A2, RPS6KA2, C2CD2, NR1D2, EML3, ARRB2, FBXL5, GUF1, ZBTB16, KCNQ3, PEPD, ERP44, TECPR2, ZFAND4, TYR, PCGF1, CDK5RAP3, AMMECR1, PAPOLA, LAMTOR5, STK38, SPART, XPO7, BCAT1, RIMS2, PNPLA7, CCT6A, CLTC, GRN, COL6A6, TNFRSF1A, NR2F1, VASH2, PARD6B, FLYWCH2, SOX10, LIMS1, PRRC2A, PYGL, SNX31, MED20, FAM120C, TMEM132D, SIDT1, S100A11, CLN6, JMY, MACROD1, IGF2BP1, KCNAB1, CLIP3, AUTS2, AFG1L, LAMC2, RNF169, SAMD4A, ZNF451, SAP130, TOPORS, ZNF862, THRAP3, OAT, PIP5K1A, BTG2, AGPAT4, ABL1, PSMB2, TCHH, ANKFN1, KSR2, AP4E1, SRSF1, CDH23, PRPF38B, GPR146, NANS, ZFP82, BBS9, EFNA5, AKAP8, DACH1, AP1S1, MAP2K6, AMOT, SNX1, SCNM1, CSGALNACT1, PSMD3, PTPRT, FBXO25, STRIP2, PIR, STK36, USO1, CEP128, COMMD9, CYP1A2, ATF6, NUDT3, MAPK1, PPTC7, DNAJC24, NRXN3, GRK5, SOX12, OCA2, FAM78B, LIMK2, CWC27, FASN, SPATA31A7, PPP1R36, DLX6, PLOD2, MATN2, HBS1L, RYR2, SLC25A19, VPS28, ZNF618, PRICKLE1, TENT4B, TMEM132A, TDRD5, EIF4G1, SMPX, APOE, TRPC4AP, PANK2, EGFLAM, ARID2, ENOX2, OGFR, RIT2, PLEKHA3, AVEN, SOX5, ARRB1, MYO9B, COL5A1, FBXL13, FXYD5, RFK, PTPRO, TAX1BP1, ADD3, XRCC1, CDH13, FAM174B, CDH8, PTEN, TSEN54, GLB1, GPHN, MXD1, LAMA5, OSBPL1A, SRPRA, USP29, DGKB, ST6GALNAC3, DNM2, MASP1, ABCA5, ACAP1, CELF5, RALY, DLEU7, DNAJC3, CACNA2D4, SGCG, SH3KBP1, DAP, CDH11, PDE4D, KCNC2, RALYL, SLC71A2, STUM, SLC3A2, CACNA1A, LHPP, MYO5A, SMCO1, SFMBT1, SRSF6, QPRT, RAD51C, C1GALT1, USP31, CCN5, VAV3, COL22A1, NAV2, ATL2, NUP210, HSD17B12, CORO7, SHTN1, FAM169A, URB1, TMTC2, MAPT, MTG1, DMKN, PLXNB1, CHD2, PHACTR1, BICD1, CHRM3, THSD7B, NIN, FAM151B, RBM12, BBX, GPR160, NOXRED1, SEH1L, AARS1, ERC2, ZNF579, ELOVL7, NUCB2, SIK2, UBE2R2, XPR1, YWHAG, CLCA1, AFG3L2, GRM7, CTBS, EPHA3, ADAMTS7, TFRC, ZNF782, ANKDD1A, WWC1, ARL8B, NOTCH1, NUP88, HPSE, CENPV, TBCA, IMMP2L, POLR3GL, NUBPL, DDX10, TTC3, SEPHS1, RNF207, ARFIP1, NR2C2, ATP2B3, DNAH14, RACK1, NRSN2, SYTL4, KDM2B, PRR16, ZNF841, FBL, DLGAP2, EYA4, IL12RB1, LRIF1, STAP2, COL19A1, CPVL, SS18L1, ANKRD30A, CSTF2, CDH18, KALRN, COBLL1, AMDHD1, PSMB4, GPR137, SVIL, KIAA0753, KMT2E, ZNF518A, DOCK4, NT5E, INSR, LSM7, CDYL, ANKRD30BL, SCMH1, ADAMTS19, MMS22L, ABCE1, ERO1B, CPOX, UCHL1, PATJ, TIE1, MTF1, GCC2, NFE2L2, PAN2, FAF1, YES1, CALU, INPP5E, BOD1L1, BLOC1S3, ABCC4, CCDC85C, VLDLR, FUBP3, ACTN4, CLIC4, SLC30A6, PGGT1B, STX6, ACTR3B, NSUN3, OVOL2, LRP6, PLCL2, PSMB1, TECTA, RHOH, EPHA4, ARID5B, PSAP, IRF2, MPHOSPH8, PABIR3, WFDC1, RTL10, CA6, APP, GBF1, TTI1, VPS37B, ETV6, SLC30A5, RPS6KB1, FTO, TOP1, ZCCHC7, PRC1, PTPRZ1, RPS21, TMEM132E, LRP11, EIF3H, RBM27, GRIA4, UNC5CL, TSPAN16, MYBPHL, TEX14, PDE4DIP, PSMB7, GGA2, GORASP2, APOH, SHMT1, MSRB1, MTUS2, EDEM1, IFI16, POLD3, SLC9A7, HS3ST3A1, SMYD3, HUWE1, SUMO1, PCF11, CYP2E1, GDPD2, ARNT, WDR59, CYTIP, NRG3, SPTLC1, IL37, EFHC2, ACCS, KCNB1, CNTRL, COPE, SYN3, PRPF8, LPIN1, CCSER2, MZF1, GPR143, HIF1A, CERS4, BABAM2, MED13, TPD52L2, MAP4, FLT1, RBFOX1, SYTL2, CCNC, TRAK1, ZNF236, AHNAK, KIRREL3, MAPK7, ZDHHC14, SLC9A9, VPS45, TMEM165, SCUBE1, ANKRD18B, DAAM2, ANO2, PDHA1, STK32A, PXDNL, CDH17, PDCD4, SLC38A11, SLC39A10, ANTXR1, WWOX, POC1B, SUGP1, SNRPG, BCAS4, ABCA1, GRB14, NLGN1, PDIA5, VRK2, CYB561D1, AFG2A, BORCS5, FLNB, RXRA, CAMK2G, ABRAXAS1, LRP1B, HNRNPUL1, ADAM9, DNM1, GRID2, JAZF1, SLC9A3, TNKS, CD274, MYLK, HK2, CHLSN, LRWD1, BRF1, MSH6, GDI1, TSC22D1, PPM1E, KCTD7, DGKD, TSHZ2, SLC25A23, FARS2, PLEKHG4B, CMTM7, NPAS3, ATXN3, CEACAM5, TAOK1, THSD4, DIAPH2, KCTD3, REG3G, SPAG7, DNM1L, IQCK, TPRG1L, RNF157, KIF27, ATAD2B, ABCG5, DRC11, GPM6A, ANKRD24, POU2F1, PTPRJ, ZNF106, ROBO2, NSUN4, ZNF528, ATXN7, KDM7A, SEC61A1, KIAA1328, CALB1, TIMP2, TMEM163, MYO6, BCKDHB, BNIPL, SFT2D2, AVL9, KLF13, OPN3, CPSF2, POLE4, DCBLD2, FRA10AC1, KIAA0586, EIF2S3B, DRC8, DDHD1, KANSL1, HOXC6, TRIM2, PPM1D, EIF2D, TP53I3, ABR, ADAMTS3, TNFSF11, RIPOR3, CFL1, CCDC102B, AHCYL1, RMND5B, MALRD1, PLPP2, FKBP2, RGS3, KLRK1, INTS1, FUT8, CAPN8, PPP2R2C, LRRC37A, RBM12B, ARMC1, DNMT1, SSB, RAD51D, MCM7, ALK, GRHL2, DHX16, ARHGEF5, EEF1D, FBXO11, EPG5, HAGHL, FAM227B, PRKN, EEPD1, AKAP13, SPPL3, LRRC58, MIGA2, RBMS3, REV3L, ATP9A, FBXL18, RNF130, VRK1, TAF15, TSC22D2, XBP1, ARHGAP29, EIF3I, SMUG1, GTF2E2, COL23A1, TNIP1, RP1L1, ATRN, GLMN, TWIST1, RELB, RHOBTB3, WDR6, PYY, ILRUN, PSMC2, PHLPP1, PDZD2, KHDRBS2, ACACA, VBP1, WSB2, ARHGAP4, ABCB5, PLPBP, PAAF1, GNA12, SLC16A1, PTPRH, GPCPD1, PSMA8, ESR1, KCND3, SLC35D4, HSPA12B, EPB41L5, POLN, GALNT10, RARA, SELENBP1, KCNQ5, BCL11B, EDNRB, NBPF3, NRXN1, ITPK1, FAM76B, ADCY2, NT5C2, EML6, IGF1R, EYS, CHCT1, ST6GAL1, ZFP14, TMEM144, PSMA4, BCAS1, CAND1, ATIC, HOOK3, FNDC3A, FOXJ3, AHCTF1, ASXL3, YTHDF2, FBXO17, TIMP3, ADGRG2, PRKDC, RBM3, LAMB1, OGA, WBP4, RGL4, MELK, MYO16, HOOK2, GDAP2, ADAM23, LSAMP, ARL15, PIK3AP1, GTF3A, EGF, FPGT-TNNI3K, FBRSL1, HEPHL1, NF2, AP3B1, PLCB3, GNG7, XKR4, EFCAB13, POLR2A, GABRQ, RNF144A, ARR3, XPA, TMED10, TRIM13, FUT1, MAP1S, INPP4B, MYOM1, THBS2, GLYCTK, THRB, TOB1, WDR64, NR2F2, MMP17, ZNF506, NUP35, SSH2, C2orf72, FAM53A, GCN1, DYNLRB1, HIPK1, RABGAP1L, ESRP1, SH3GL3, WDR44, PFKFB4, KCTD21, CABYR, CACNA2D1, ATP12A, EYA2, COL6A3, IL21R, ATP8A2, PPCS, CRY2, PTGFRN, RRAGB, BRCC3, RAB10, GET1, SEC24D, WNK1, MBD6, DPYSL5, MAPKAPK2, TCF21, ELF2, USP4, DSCAML1, DMD, TRMT61B, ARHGAP21, ARLN, DIP2C, CYP3A5, MTREX, MAP2K1, UBAP2L, UNK, STC2, C2orf15, ACVR2B, RPS19, CALR3, IL1RAP, GXYLT1, MAML1, RAI14, SIX4, UBE2A, SEPTIN12, TCF4, RET, PRKRIP1, RERE, GNPDA1, MAGI1, SCRIB, TPO, TBC1D16, CLDN18, NUP62, RNF19B, PIEZO1, TERF2, QTGAL, UQCRQ, CCM2L, TCF12, TRIM37, MPP7, EXO1, LARP1, ZNF562, SUCO, ACIN1, SGSM3, ZNF638, GRIN2B, TRIR, MESP2, SEPTIN6, GRIN1, TNRC6B, MCM2, HSD17B4, WDR19, EWSR1, AKAP8L, UQCRC2, RUNDC1, PARD3B, RNGTT, GALNTL6, IMPACT, TRPC6, ZHX2, NAA25, TBL1XR1, ARHGAP10, DPYSL3, UBXN4, RNF216, RDH11, RIF1, ERI2, TPD52, GOLM1, SLC5A3, TANC1, ADAM33, ME1, FAM178B, POLE, NCBP1, C4orf36, GATAD2B, MBNL3, SLC20A1, SLCO3A1, ACP1, FAM184A, XRCC4, MOB3B, MTF2, GPR137B, GLIS3, HSPA4, CHD7, HDAC9, TEX13A, RORA, CPSF7, ENPP2, MAN1A2, WNK2, POLA2, SEMA3A, HLTF, SMS, LRATD2, AKT1S1, DNAH3, GREB1, QTMAN, PLPP4, PLXNC1, FRMD4A, ZNF217, RTRAF, PEAK1, ABI3BP, FAM177B, NLGN4Y, FRMD3, HMG20A, GLUD1, EIF2B5, REX1BD, RHPN1, DOCK3, SEC14L1, THRA, ARMC6, DAB1, ZNRF3, ZNF287, UBR4, MST1, CACNA1C, SNX11, CHEK2, WIPI1, UROS, ABCA3, METTL15, SMURF1, DHX30, TBCC, EIF2AK1, GRIN2A, WIPF3, ENPP5, MCTP2, BTBD2, TRAPPC4, NUFIP2, SRSF5, GPR37L1, MAN2B1, AGTPBP1, PMM2, GOLT1A, KRT26, CAMK2D, DUSP4, GYG1, POLR3G, DNER, NES, LINGO2, REV1, FPGS, ESRP2, CD33, DPYD, APLP1, CD101, RASSF4, EXOC4, AR, ASCC1, CTNNA2, PDE11A, AURKAIP1, AKAP9, CCDC32, TSNARE1, CBL, VPS8, SLC4A3, CHN1, DEPDC1B, FRK, IPO11, MAPKAP1, PLEKHB2, NAV3, WIPF2, CAPN1, QPCT, OTUD7A, PWWP2A, ZBTB20, MNMIP1, LHFPL3, EVA1C, RCAN1, CASP7, DLG2, COQ5, FARP1, FOXP1, TSN, ING4, VWA2, TFB1M, PLSCR4, NEU1, HPGDS, FBXO42, PVALB, ARMC2, COQ2, SMARCA4, MYRIP, RSBN1, EAPP, ATP13A4, C2CD3, FHOD3, FAT1, FST, POLR1D, MAT2A, THAP6, FBLN2, PGS1, BFSP2, CEP76, BMPR1A, SRCIN1, ANKS1B, RNASEH2A, UBE2V1, RAB30, UBR1, ACSL1, PRPF18, PDE1C, MAU2, SERPINE2, FRAS1, GSG1L, ATXN7L3, LRRC42, GLI3, TET2, METTL17, DYRK1A, NAA15, MOB3A, HTT, VHL, E2F3, SLC25A37, ITGB8, AGAP3, MRPL35, HNRNPL, PITPNC1, EIF3A, CUL3, PGAP2, NDRG1, BPIFC, DHX35, CACNA2D3, CDK16, SLC35A3, LSM10, VWA5A, NXPE3, PRNP, ABCD3, ARMC9, PTPRG, L3MBTL4, CNTNAP4, ZNF787, PDXDC1, ADGRD1, CHCHD3, SGCZ, DSP, MYO1F, SLC27A6, ZMYND8, SULF2, DPY19L4, RTN1, GPI, CLCN7, TTC6, HIBCH, TAGLN2, RBBP9, ATRX, ZNF548, REEP3, CDC25C, PRDM5, MICU1, TPK1, PRIM1, BRWD1, EML4, AAK1, GSDMB, RNF111, IGF2BP3, ERBB4, STYX, CECR2, GALNT6, TEX10, GAS7, NPDC1, RAB22A, GALNT2, ST3GAL4, NDUFB3, TANC2, LIN9, SEMA3C, TMEM217, DLC1, ARIH2, ZNF587, ABHD14B, FAM47E, CD74, U2SURP, UBE2E2, PIN1, GPR158, SCFD2, TYSND1, NOS1, SUMO2, ZNF92, UGT3A2, CCDC15, CEP152, LARP4, EDARADD, NCOA3, PHKB, ZYX, SCN8A, POLR1B, SPRED2, PEX5L, ITGB5, SH3GL2, RYR1, IRAK1, TMEM17, SEMA6A, B3GALT1, YWHAE, LUC7L3, BFSP1, NLRP1, AGAP9, SATB2, SERGEF, WDR91, DSCAM, KLHL21, CHST12, ARPC1A, PHC3, SPAST, CD47, PFKFB3, PUS7, MECP2, INSIG1, MLPH, PROC, CDC20B, C3, SACS, CLEC16A, GRIN2C, RAD51B, HAGH, MAST4, TBC1D17, PPP5C, INPPL1, E2F6, HCLS1, B3GLCT, PUS1, YAF2, RUSC2, ATAD5, GNGT1, GNAQ, TTLL8, KRT4, MAD1L1, CSTF3, CLNS1A, KIFC1, HERC5, UPP2, CCDC9, SIGLEC1, ARFGAP1, UHMK1, SMARCC1, RUNX1, PBX3, TMED8, MORC1, SYNJ2BP, C10orf90, ADRM1, FNDC3B, KANSL1L, PTPRS, DDX54, MEI1, DPP10, VRK3, TRUB2, CBX6, UBE2J2, GNPTAB, TENM4, MTA1, DISC1, RPLP1, GRIN2D, MACROD2, TEAD2, SGPP2, FZD4, DISP1, SNRNP70, GALP, PLCD3, PCBP2, HMG20B, CENPB, ATP1A4, CALN1, VPS35L, AKIRIN2, TATDN1, RIPOR2, SNIP1, PJVK, SIPA1L3, RREB1, HEATR5A, RELCH, MED1, CNOT6, THADA, KCNJ15, ECI2, HES1, GPBP1, TRABD, BRD3, CBFB, DROSHA, FGF14, GINS1, CHODL, LARP1B, DDB1, IVNS1ABP, IFT43, BAIAP2L1, VRTN, AKT2, PRDM2, PCDH15, JUP, RRBP1, PRKCG, KCNQ1, ACP5, C2orf42, CARD8, ITGA3, AFDN, ABHD12B, COL4A4, N4BP2L2, AKAP6, ATP6V0A2, NMT1, NEK10, WDFY1, MAP3K8, VOPP1, CLCN6, ZFP64, JCHAIN, MNAT1, PDS5B, TBC1D31, ANKH, TBL2, MID1, PCCA, FYN, NECTIN3, S100P, MYO10, PPP2R3A, C2orf76, SGK1, NCAM2, PLAGL1, KLF16, IFT74, TMED5, FLYWCH1, CIZ1, ASPH, ZSWIM5, GFRA1, ADAMTS20, SLC26A3, CD2AP, LDLRAP1, TMEM156, ROBO1, RNASE10, NBL1, ACTB, RBFOX3, UNC5D, BNC2, MON1A, LRRC31, TRAP1, GRIP1, ZNRF1, ITGBL1, PREX1, MYLK3, PLPPR5, ARHGAP24, USP32, CLPTM1L, TMEM108, ARHGEF3, C6orf141, TDRKH, CREBBP, PSMD8, PHC2, QKI, GUCA1A, EMX1, CD320, PDSS2, BNIP3, ADAMTS16, SKA2, TRRAP, OSR1, DNHD1, ZNF277, TTLL4, LEMD3, DDI2, CIAO1

Column: supp_gr.257246.119_Supplemental_Table_S4.xlsx-S4D_InFusion-Unnamed_29
Caption: Supplemental Material
Genes (2245): AIMP2, APPBP2, ZBTB40, CNIH3, MX1, GCNA, LAP3, ERVK3-1, NEB, NDUFV3, ATP5IF1, NSMCE2, PTPRG, DNAJC25, ATF6, YKT6, MARCKS, ARPC2, LTBP2, GORASP2, CYLC2, RER1, ATP5MC2, SLC27A6, UPF1, SLC3A2, SEC22C, JAKMIP3, PRPF8, COL5A1, DICER1, MRPL24, CUEDC1, NSMCE1, CSNK1A1, NUP214, OR2A7, ARGLU1, RYBP, NUP35, ZDHHC24, MYO5A, ZNRF3, BAHD1, PRNP, UBA3, TRPM4, DENND2C, EDF1, CALM3, SUCLG2, FAM124B, MICALL2, LDLRAD4, ANAPC5, FHIT, TRIM32, NKRF, HNRNPUL1, CDC16, CCDC191, SSR1, TMEM59L, PLCB1, GNPTAB, SPATA6, UBL3, KDM4A, RNF111, EPHA4, PDZD8, LARS2, HAX1, BRD1, ATP5F1A, GPC1, ARNT, PSMA7, RFC5, LTBP4, CDC42EP1, MSL3, CLDN12, UQCRQ, PPIL3, LPIN2, POP1, NVL, IFT81, FRMD5, AHCYL1, ZNF500, CLPTM1, ATG14, TDRD3, AP2S1, TTLL4, ZNF432, ADAMTS13, NDUFB5, BRINP3, PDE10A, EBP, TMEM234, PRKAR1A, ZNF490, RRP1B, CD63, SLC9A8, MEGF10, TUBB6, PDLIM2, HNRNPH1, CENPL, PTPRE, NUP210L, MAPDA, OGDH, GNAQ, SAMD12, EIF3I, EXT2, TRAPPC14, SRSF1, ATP2B4, METAP1, VCPKMT, ATG5, YEATS4, CAMSAP1, MCMBP, MMP17, AK7, YES1, ATP5ME, VPS53, THOC5, NBPF1, SH3BGR, GRB14, HSPB1, LSM4, ALG13, GAS2, SEMA6B, ZNF730, EIF4G2, MET, SUPT20H, MED15, FOCAD, PA2G4, BRCA1, PSAP, ERP44, MAN1A2, RAD54L2, AGAP3, SGK1, HDIP1, NPDC1, GALNT3, SLC38A12, CCDC14, BRAF, ENTR1, GLI4, SNRPD3, GPR156, LRRC37B, CAMSAP2, RLIM, DNAJA3, BAP1, FLAD1, IRF3, RPS6KA5, DUSP12, EZH2, SWI5, UROS, TENT4B, ZSCAN25, KLHDC3, CTSL, RUVBL1, FAT1, SLC12A7, EIF4A3, CEP20, ZFTRAF1, RRP8, ANKRD10, TBL1XR1, GRM8, NAA38, B3GALT1, PRSS23, PSMD4, RPN2, ELOVL5, SUPT4H1, DDX43, SUMF2, NEMF, PCGF1, ACTN2, CHAF1A, NENF, POLG2, MBOAT7, NAAA, POP7, CCDC170, RNF181, MYT1, MTCH1, CABLES1, ZFHX3, POGK, BBS7, CD46, GOLGA3, OGFR, DHPS, AGPAT3, EPG5, BCR, AKAP9, DCBLD2, ZNF273, OSTM1, SLC16A7, LRRFIP2, UQCR11, DNAJC10, LAMC1, TET3, PLD3, MXD3, NEDD9, KLHL2, RBMS3, ZEB1, UBP1, MMUT, SLC18B1, UBA1, TRAF2, SS18L1, STAC2, GPBP1, ULK4, FBXO33, ALDH3A2, E2F3, RXRG, INPP5B, ETF1, UBE2I, HAPLN4, PRRC2C, HOXC6, PLPBP, DCTN5, PTGES3, SCARB2, MKKS, CCDC150, PCED1A, SLC9A7, TMSB10, TSNAX, PLOD2, NLK, CHAF1B, ABCC10, ADM2, POMT1, FBXL20, SDCBP, NUSAP1, CAMK2G, COPG1, FANCE, RNF144A, ICAM1, TOP6BL, TLN1, XPNPEP1, NSMF, GTF3C3, FANCC, PCBP2, TOP2B, HPRT1, FOXJ3, RNF38, LRR1, SNX17, NCKAP5, POLE, CGGBP1, PPARD, AAMP, WDR72, EYS, SINHCAF, CLCN3, ISYNA1, NINL, COPS3, ARHGAP39, TNFRSF10B, TENM1, SORD, MAN1B1, COLGALT2, TMEM9, PAM, RAD21, LINGO2, MCL1, FBXO9, TPD52L2, TBX2, CSNK2A2, TMEM176B, HTT, DIP2A, FOXD2, NOL10, KPNA6, POLR2L, CCDC83, USP3, CDC50A, MARK3, PREX1, JPT1, COX7A2L, PLXNB2, SLC22A5, CBX1, EOGT, PCNX4, CD44, RPP40, TAMALIN, LMAN2, SSR3, YIF1B, NEBL, MAP2K7, GCNT2, ATG3, MTURN, SRI, SLC71A1, TWSG1, IL13RA2, PAWR, LEMD3, CLCNKA, CD59, DCTN4, GNB1L, PDIA6, SEC23A, LYPD6B, SELENOS, TGFBI, WARS1, ERO1B, ACAD10, COPZ2, PLCD4, GALNT7, TMED8, AP2M1, FUS, PEX19, CCDC85B, STK25, COLQ, SMYD4, PLEC, TGFBRAP1, ZNF544, DNASE2, DUSP14, VCP, ARL2, BTBD2, NELFE, RNF145, HP1BP3, GLYR1, GM2A, TRIM2, EHBP1, CPSF7, KIFC2, SYTL2, SLC6A16, UBE2C, PRDX3, SCAP, IL6ST, ORC2, KIF25, PAICS, ATP13A2, TP53I11, MAPK12, SRRT, DHX40, UCHL5, SREBF1, MTFR2, CDC37, CRYL1, TMEM60, TM9SF2, SLC29A1, SLC41A1, AP5Z1, GNGT1, ZNF692, UTRN, RICTOR, MRPS6, CDK10, ARHGEF12, TBCK, ZUP1, PLD2, FAM78B, MACROD2, PIGT, CDC42SE1, PBX3, SYTL5, CDK19, PSMG4, AKAP8, GYPC, ELAPOR2, DDX24, PHC3, CLNS1A, RIN2, TBC1D7, FAM177A1, JARID2, DOCK6, TBC1D9B, ESS2, POLR2H, SULF2, HOMER1, CRTC1, PLCG1, C2CD3, ENG, SKAP2, GABRB3, CRACD, OARD1, DYNLRB1, UBA52, MARCHF6, ATOX1, GLB1, ADPGK, RPS6KB1, HHAT, RACGAP1, TRAPPC5, RNF126, COQ8A, AKT2, MRTO4, AMZ2, ILF3, POLR2I, RBCK1, ZNF367, TSPAN6, NBL1, KIAA0319L, AAR2, GSDMB, DZIP1L, HDAC3, GMDS, SNTB1, GDF15, FBXL12, MFGE8, NFAM1, UBTD1, USP7, C1orf56, CLTA, HSPA14, CTBP2, H2AC6, WDHD1, MRPL33, SBDS, TFDP2, GSTZ1, TUBGCP2, DDX42, SREBF2, TSEN54, MSH2, PROS1, ABR, S100A16, HSPA12A, TMLHE, NUMA1, ARSG, AQR, GTF2H5, RAB10, MAPK8IP1, PLEKHH3, ADGRG6, ADD3, UTP18, FAM171A2, TLE1, SMUG1, TM2D3, RABGGTA, CASKIN2, SMC5, AAAS, CBLN4, CALR, HAPSTR1, KAT2A, DUSP16, CLCN5, TCF25, FHL1, RNF216, PAOX, KDM5C, SPARC, LRRC37A, PHC2, RGS6, ACVR1, NDUFB9, AKR1E2, AP3S1, AP1S2, INVS, COMT, HDHD3, DCTN2, GAS7, ZNF536, HMGB2, ZNRF1, SHISA5, PCMTD1, BIRC2, PTOV1, ANXA2, ZNF839, PTBP1, CPSF4, ME2, OR2B6, MAPK1, MIDN, ECM1, ZNF790, DCAF8, MTMR2, CHID1, EPOP, CCDC57, COX5A, SNRPA1, FSTL5, BIRC7, AGFG1, PTP4A1, INPP4B, LMNB1, ESRP1, CHD2, ASF1B, ATAD1, TEX9, CYP2S1, AVL9, H1-10, CBX2, NPC1, GPKOW, HIGD2A, FBLN1, DDX56, PDS5A, CCND1, PPM1E, DPY19L4, SOX5, TMSB4X, SLC24A4, SYNGR1, TMEM141, TAF15, CHIA, HMGN1, BRK1, CEP83, TRAM1, EIF3K, MAD1L1, MELK, SIGIRR, SORBS1, MB, RAD51C, RAB33B, PCDH1, PSMB4, AMPD1, ITM2B, FOXA1, RPL36, DNAJB1, TUSC2, TWIST1, LGI4, SNRNP35, EMC10, WDFY1, RPL39L, DCAF11, HSPA9, COQ4, SOX10, TOR1AIP2, CALU, METTL9, PRDX2, METAP2, PSMF1, SLC5A12, MRPL16, DMKN, ZNF76, ZNF638, VEGFB, DAZAP2, CSNK1E, FRMD4A, DYNC2LI1, CNN3, SGCG, KATNIP, NEDD1, UBE2R2, ZFR, FMNL2, RMI1, GATAD2A, PLD6, PPP1R13B, EEF1D, GSN, PMVK, LZTR1, ASAP1, RNF135, MTUS1, GNE, PRDX5, H2AZ2, MSL2, YY1, PYGL, TRIM28, CHLSN, FBXL5, POM121C, MTMR8, PSMD3, PDLIM7, GPR180, MLF2, NLE1, GAL3ST2, DUS2, MYO9B, TBC1D10B, CEP95, FAM168B, PDK1, RHBDD2, REG4, CDC123, LDLRAD3, SENP5, EMD, C12orf76, BTNL9, KIAA1217, MYO5C, SSH1, ZNF846, AIMP1, SLC35D2, RYR2, ARK2N, UNG, THEM6, RBM28, RPL7A, NFS1, RAB18, REPS1, AGMO, LNX2, HACD2, SH3PXD2A, ZNF425, LDLR, ATP9A, COG3, RIOK3, ELOB, SEMA4C, CARS2, NAV1, RBBP6, MGST2, IQCK, PARD6B, ZMYM6, HOXC5, CCN5, FOXO4, ZNF138, SUPT3H, MYLK, EVL, CACNA1A, EFTUD2, FBXO7, NIPA2, OSBPL5, HOXC11, BICRAL, KPNA1, ELAPOR1, C14orf132, PYROXD2, BCAN, RASSF3, MAGOH, NEK6, ZNF726, TRMO, BMP7, SLC37A3, PLXDC2, CHFR, CDKL3, APOD, CSDE1, UBL4A, MIER2, GALNT12, BRMS1, UBQLN1, MAP1LC3A, GRK2, ZNF519, ZFP64, GSTP1, PARS2, PLEKHO1, RSL24D1, IFNAR2, NMD3, BCAS3, STX4, CPNE1, IQGAP3, RPLP1, CSPG4, TRIM37, ZNF510, OSBPL1A, KLHL35, TACR1, CENPT, ITGA6, MIB1, SLC7A5, ATP1B3, BRCC3, SAMD10, TRAF5, PIK3R2, IER3, CNTROB, RARG, MPST, ARHGAP5, UNK, ADNP, LGALS1, VDAC1, PHF14, EML4, MAN2B1, RASAL2, IGF2BP1, YTHDF2, RDH14, RENBP, AACS, SMARCD1, ROS1, PPOX, ZC3HC1, PLCXD1, GPD2, LMLN, TMEM184C, MIS18A, OSBPL8, PSMG2, ARID2, BRAT1, GNG12, TSLIG2, PTEN, TMED9, BAG2, SH2B1, FHL3, TMEM63A, TFAP4, PITPNC1, XPR1, CD81, RPL31, SLC26A2, SH3RF3, GRTP1, UBC, TMEM106C, VGLL4, MRPL18, METTL13, ANAPC13, FCHO1, ACSF2, EHMT1, ACOT7, DKC1, AHI1, TXNDC12, FARSB, PTGR3, ETV1, LPGAT1, CSRP1, TPM2, PDE8B, UAP1L1, GAREM2, CNOT4, MPHOSPH8, ATP1A1, DUSP6, GRPEL1, CUX1, CRTAP, ADSS1, ARFGEF2, AURKAIP1, ABL2, ARID1A, FTO, SLC37A2, GUCA1A, SNF8, FHOD3, ANKDD1A, PICALM, ASB8, KIAA1671, FUZ, TAOK3, LARP1, B4GALT1, STAP2, SIPA1L2, ASH1L, SEMA3F, RNF220, HNRNPA2B1, ARL1, SYF2, SHISA6, CPLANE1, CNTNAP3B, NF1, CCT6A, IRAK1, HOXB7, CRY1, PDCD1LG2, PPM1F, CBX6, MEIOB, CSPP1, IFNAR1, POLR2J, UFM1, NPEPL1, PACC1, USP4, COX7B, MRPS25, BABAM1, PLA2G6, FLNA, SMARCA2, CXXC5, CLCN6, RPRD1B, GRIN3B, NRSN2, HTN1, ATN1, PPP2R2D, RMDN2, COL5A2, FUT1, TRPM8, MNAT1, RPS21, RTF2, GGT7, ARAP3, HES1, SYTL4, NCK2, NUCB1, SLC25A42, PGBD2, CD2AP, FAM32A, MYOF, ZNF41, ITGAX, ATM, SQSTM1, KISS1, CDK12, CDH1, STAT1, VMA22, BCHE, E2F7, CEP85, VPS41, FHOD1, WDR62, FLI1, TOP1, MST1R, DIP2B, SKIL, TRAPPC6B, NEDD8, ERCC8, ACTR1B, KCND3, SAC3D1, SLC38A10, ZNF217, CBX3, AMT, GLG1, CANX, R3HCC1L, PARK7, HABP4, ATL2, CPPED1, SEZ6L2, ACLY, MBTPS1, CAND1, RPL27A, MAST2, ITPRID1, TAOK1, PANX1, MRM2, PTPN2, APH1B, RYK, YJEFN3, RNASEL, MESD, DNA2, RFX1, TET2, GHITM, OSTC, ABCA4, KXD1, NSD2, NCLN, SSR2, TXNRD1, MAP7D1, SPTLC2, APPL2, NECAP2, DHRS4L2, GNG5, SF1, ASXL1, HDLBP, SLC35F5, PLEKHF2, C1GALT1C1, SPG21, RAE1, MTG2, SAP30, GON4L, DEGS1, EQTN, NCOR1, SERPINA3, PLEKHA6, ADCY1, XXYLT1, METTL3, TRMT11, DDTL, SHROOM3, HIVEP2, SHARPIN, RPS5, PCGF5, GRIK2, H2AZ1, VTI1A, ELK1, SYNE3, MBOAT1, AKR1B1, CIT, PRKCA, MID1, NFKBIE, UFC1, SERPINF1, AP5S1, GMFB, MND1, EIF3H, DGKE, APH1A, MON1B, NPM2, NR1H3, ITGA5, ZNF664, RSAD2, USP32, SRRM2, SLC35B2, SLC4A3, SLC35B4, RAD52, PPDPF, DHX36, TEKT5, FXYD5, BBS9, MRPL14, RPL36AL, CELF1, ZBTB35, PRKCSH, INO80C, PYGO1, WDR90, DYNC1I1, ZBTB4, ADARB1, ITGB1BP1, NDUFAF8, CDK2, IMMP1L, KIF1B, TAF2, DNAJC4, SEMA3C, ATP6V0E1, SNX18, TLCD4, BECN1, ALG5, STK40, PSMD2, RHOG, IGSF1, MPP3, JUNB, DHX30, PCDH18, NRG2, SPCS1, SLC12A9, CNR1, EPRS1, GOLGA5, ARMC5, PHACTR4, TANC2, RBFOX2, ZFAND2B, ERGIC2, GRSF1, CD55, MAP3K6, ACYP1, PATZ1, DNAH5, NIT2, ZNF264, ADAT2, POLR2C, BCKDK, BCL9L, MLPH, MLXIPL, MARCHF5, METTL21A, MT2A, SEPTIN11, ITIH6, MANF, POLRMT, NR4A2, UAP1, PLXNA3, NDUFA8, KCNV2, TRIM33, TPRN, ECH1, PDP1, ITPKB, GGA1, TDRP, NIN, PLEKHB2, ILKAP, VPS13C, AVPI1, PRP4K, XPO1, TMEM33, KIF22, BACE2, SYT10, SHLD2, TTI1, RBM20, GSE1, COPE, AARS1, S100A11, NUP85, MVK, KIF1C, ATP8B1, FXR1, STMP1, VAV3, UCK2, DSCAML1, MBNL2, AP1S1, IWS1, CAD, PGS1, DYNC2I2, DSTN, COMMD2, SH3TC2, ARIH2, KLKB1, SNRPD2, BRAP, NHS, DHX32, SULT2B1, KDM1B, ANKRD28, RNF112, NEMP1, BABAM2, CUTA, POMGNT1, SMARCA4, ARMC10, PRRT3, ALK, MKNK1, SURF4, TRAPPC4, ARHGEF17, CHST11, SLC14A1, PRRC2B, NEK1, SYAP1, DCUN1D3, TNRC18, BCAS1, SLC1A4, EPHA1, ZNF335, BDH1, MSN, KDELR1, RNF40, SET, MSTO1, VPS35L, ACTR3C, TRMT1, TMEM59, CSTF2T, PLP1, TTC6, IFIT5, NMRAL1, NOP53, KRTCAP3, GTF2A2, ZNF274, LETM1, NRBF2, ALDH16A1, ZNF251, ST3GAL6, ERMP1, COPS7A, GNB1, IER5, MTPN, CFAP45, C1orf21, PNMA1, HRAS, ZNF776, MRPL57, RAB38, UBAP2, PYM1, CADPS, DSCAM, ZFYVE19, CCDC112, CD320, TMBIM4, STT3B, UBA2, NPHP1, METTL25B, ZNF676, IMP4, DBP, PLA1A, EXOSC2, HINFP, KHSRP, ANXA6, MAGEA12, GPI, TIMM44, MYL12B, HLA-E, TCF3, CYP4F8, ATAD3B, SPATA20, ORAI2, RAB11FIP3, AIM2, PITPNM3, POR, HINT2, UNC5B, RNH1, FANCI, SEC31A, E2F6, STARD13, TUSC3, CDC42, OPHN1, POLR2G, DBNL, CADM1, TM2D1, SLC45A2, CARHSP1, DNAJB2, DTL, APBB3, ECSIT, ACIN1, L1TD1, ZMYND11, LYST, MORF4L2, GINS4, DOK5, FAM193B, TXNL4A, RARS2, SLC25A1, XRN2, PQBP1, HOMER2, OXSM, UQCC3, PRICKLE2, MAGI1, DNM3, ERCC1, WDR27, IRS2, SPSB1, ERICH5, RPS4X, RAP1A, DDB2, RFTN2, XPA, KIAA0930, RNF213, TMED1, PCNA, MRPL47, ELOVL7, SF3B2, NUDT21, HDHD2, NRIP1, EMB, SRCIN1, COMMD10, COPZ1, DUSP4, UBXN1, HBS1L, MCM7, FAR1, NPM1, LY6E, CGAS, RPLP2, KDM2A, CTTN, OGA, LRCH4, ZNF467, ENAH, ZRANB1, ADCY5, THOC7, MKLN1, ETHE1, HIF1A, TXNRD2, PPP1R37, AKT3, NUP153, KIF13A, EEF2, SELENBP1, CHRNA5, VCL, TRMT2B, PDE9A, POMP, ZBTB33, GOLGB1, ZMIZ1, IGFBP4, MAGT1, AFG3L2, GPR37L1, NIPAL2, GRIP1, ZNF703, PKP2, NIF3L1, MRPL43, EIF6, IFRD1, CTSF, YLPM1, RPS19BP1, ADAT1, ABCC1, USP6NL, LRRC28, NOX5, FTSJ3, SLC29A4, BRI3BP, CYP27A1, LAMB3, MCM4, BSG, PDIA5, RPS6KC1, STX6, USF2, SCOC, VAPB, FNBP4, IARS2, CTSZ, HSBP1, NCAPH2, GTF2I, SRGAP1, VEGFD, TNK2, BCORL1, C8orf82, MIER3, MCF2L2, XPOT, CACNG4, ATP6V1A, EYA4, LIMK1, PUM3, RBL2, NBN, PIGL, TIMM23, PAN2, GNPDA2, PSMB3, ARPC1A, RNF44, CEP250, SLC33A2, NCAPG2, U2AF1L4, SMCHD1, TEX14, PLAT, PTGS1, HELZ, SLC1A5, ANO6, ITGAV, HMOX2, EMCN, ATP5F1D, SNRPA, C6orf163, NUP160, C1orf122, CARD8, SACK1B, PDIA3, NDUFA10, METRN, PTPRN, KLHL36, NOL7, MAU2, EGR1, CREB3L2, FBXO34, H3-3B, THBS2, MED24, ECHDC2, ARHGEF10L, SF3B1, NPEPPS, IRF2BP2, UGCG, ZSCAN29, HYLS1, NMT1, MEGF6, SLC25A19, MPDZ, AKAP13, NEK4, G3BP2, BAG6, GNPAT, GPR160, P3H1, FAAH, ZKSCAN1, RPS3, ATP6V0B, MAP7D2, XRCC4, CHCHD6, NQO2, C14orf119, FNDC3A, SENP6, ZSWIM8, PTRH2, PLEKHB1, FUBP3, NCOA3, KCMF1, SAT1, USP13, ATP5MG, GLUL, BLCAP, THSD4, ZNF587, SMIM29, RALB, TRIP11, GNB2, ZMYND8, ANKRD18A, CDCA8, THYN1, TMEM219, PPM1D, HOXA3, APEH, PTGES2, RIGI, MTIF2, PLCH2, VGF, DENND4B, INHBB, SHFL, SGCE, HSF2, CCT2, TMX2, S100A14, ISOC1, ASAH1, C5, BMI1, UTP4, KCTD7, MAP2K2, MAPK8IP3, SLC30A9, PDZK1, WDR13, URB1, ATF3, CMTM7, FN3K, THAP8, CTDSP1, SCARB1, BTF3, YWHAG, MRM1, EDNRA, NFIC, PSMA1, SPNS3, PSD, AURKB, MFSD12, NOC4L, CNPPD1, CEP57, ZC3H12C, NPTX2, FBXW2, MACROD1, UBE2F, ANKAR, HNRNPF, HOXD3, PLBD2, CSHL1, SP110, LAMB2, MRNIP, CCNG1, NMB, KANSL2, FHDC1, MAL2, OLA1, DNM1, MIER1, ZMYM2, INIP, MVP, GNS, ITCH, FBXO32, PRDM2, HSD17B4, ATAD5, TMEM108, NELFCD, TALDO1, DCT, RNF187, G6PD, CASP3, STRADA, PRMT2, RALGDS, LAS1L, SLC41A3, C1QTNF12, MSI1, HS3ST3B1, NDUFB1, DENND5B, RGS17, SNRPC, LRFN1, SETD5, FLYWCH1, PRPF18, MFN2, GALT, ABLIM1, HUWE1, RGS3, AK2, GAN, HMG20A, WWOX, SIGMAR1, IFI27L1, SLC13A3, SPRYD4, SRSF2, RHBDF1, HGS, TRAPPC1, KIF2C, MCFD2, IBTK, HOOK3, TSPAN14, COMMD1, SERINC1, NUTM1, RRM2B, MGRN1, APLF, PAN3, TXNDC15, FBRSL1, RBM6, NDUFB2, SPP1, WWTR1, UBE2D3, SIL1, SAMD8, CRIP2, IL13RA1, FBXO46, NCOR2, C1orf159, MANBAL, FNDC3B, CDCA4, BCLAF1, RFFL, SLC25A3, USP49, VPS26C, RMND1, CYSRT1, CBFA2T3, WDR44, ABCC5, MTA1, RBM19, PRPS2, FAM185A, TBCCD1, RNF148, SYNJ2, VAT1, GORASP1, DCP2, CCDC30, PACS2, RIPOR1, LLGL2, SEMA4D, GLE1, ASMTL, RARA, NDUFB11, BICDL1, GUSB, AP1S3, APP, TMX1, SH3D19, KDM5B, NPAT, NUGGC, CCM2, PRKAR1B, MPLKIP, HSD17B12, PSPH, CTSS, SETD3, LAMP1, LIG1, DNAJC5, SUZ12, PKN1, RPS24, MRPL37, GFRA1, MYBL2, DNAJB13, PDCD6IP, TTC3, SRPK2, LLPH, SMS, NDRG1, YARS2, RFX2, MIMS1, RAPGEF1, BATF, RAB2A, CPNE7, EVA1B, VSIG1, SERF2, GRIN1, PIN1, SRSF5, TMBIM6, CLTCL1, VMP1, LRP1B, TACSTD2, MCM5, ASIC1, TMEM259, SYCP2, GRINA, ZFP36L1, DCTN3, CHMP1A, EIF4E2, MLXIP, SLC2A4RG, PMFBP1, ULK1, SDK1, PGCKA1, MITF, POLD1, MAP1LC3B, AKT1, LAMB1, ANAPC7, USP19, MRPL45, CEACAM4, NT5E, ALDH9A1, SPTSSB, TRMT13, CD53, AFF4, TAC1, URM1, NIBAN1, WDR4, RNASEH2A, PUS1, PTPDC1, AOPEP, TRAPPC8, SEPTIN10, MIDEAS, EYA1, ARMC6, ZC3H15, ARPP19, HNRNPK, TMEM209, EPHB4, ST3GAL4, TRAF3IP2, DENND4C, CTBP1, FMN2, CARD19, SV2A, TYR, PLD1, SLC16A10, FLRT3, TCF4, CIZ1, CHEK2, ST6GAL1, PAFAH1B2, DERL2, HIF3A, RORC, PPIC, OTUD7B, UBTF, MYH9, RPL34, SYMPK, FRA10AC1, U2AF2, YJU2B, NUCLEOLIN, EMC2, PLEKHM2, VEGFA, CHERP, SLC25A16, FCRLB, GALNT2, MORN4, PLIN3, SLC38A2, HMG20B, OAZ1, EMILIN1, NCBP1, SLC25A25, ENO1, GPR68, NR1D2, RGL4, RXRA, MRPL41, SDC3, DAD1, SIX4, MMGT1, UHRF2, SMAP2, HDGF, SH3BP2, WDR26, AP3M2, EIF3B, PTPRZ1, QTRT1, MBTD1, UGP2, PTTG1IP, INO80E, IFI35, PRKACB, CCNQ, LRP11, SPATA45, PYGB, TMEM132E, THRA, TRMT9B, TSHZ2, SPIDR, SNRK, GRB10, PHKA2, DCUN1D5, CDK11A, STOX2, PSME1, PKM, DHRSX, SNRPB2, HSPA4, ELOVL4, KEAP1, RABEPK, RPS6KA4, TBX19, HSP90AA1, SDHAF4, MCM9, CD164, GLI3, PABPC1, ANKS3, DEPDC1B, STOM, CCNL2, SMARCC1, CDK5RAP2, MRPS21, TOP1MT, ADH5, LSS, CLIP1, PSMB7, SOD1, ATRN, UQCC1, SH2B3, DGKD, MTG1, TYRP1, HSH2D, UGGT2, CIP2A, AGTPBP1, SLC16A8, DNAH1, POLDIP3, TRDN, CMTM3, GNAS, AHSA1, CEP89, SCAND1, OTUD3, NDUFS4, BRIP1, ODAD2, VEZF1, RBSN, OCA2, AP2A1, ATF1, CBLC, CENPK, PPP6C, NR2F2, STS, ZNF883, ZNF398, ZNF697, ATXN7, GSPT1, WSB1, MRI1, DDX21, UPF2, AKAP10, WDR41, SFXN5, NUP98, CELSR2, CDC42EP2, DDX5, RBBP7, N4BP3, SLC7A2, WDR59, PKIA, SPATA13, SAP18, ANP32B, KIF20B, SYNRG, MORF4L1, SSU72, DLG5, TRA2B, CNGB3, CGRRF1, KCNS3, LAMTOR5, ADAM32, CKAP5, AMZ1, SH3GLB2, SP100, AREL1, CARM1, R3HDM1, ZNF574, GBP5, BEND7, CLASRP, ARAF, P3H4, PPM1A, ZNF551, HRH2, ZNF3, GNA13, HACE1, GRIPAP1, PTPRT, STRN4, DIS3L2, KDM2B, ZNF528, MSMO1, SNRNP70, FRMPD4, ZNF749, RNF149, TMCO1, ACSL3, HSCB, WWC2, WDR37, CPSF6, SLC25A29, MSH6, UROD, TGFB1, GGPS1, TTYH3, PTCHD4, MRPS24, PSMD8, FLOT2, PARP6, ALDOA, MOB3B, ARL6IP1, ARFIP1, PPARGC1B, LEF1, NTRK3, FDX1, PIGP, REXO1, CTSB, RAB3GAP1, PILRB, R3HDM2, MRPL17, GIGYF2, ARRDC1, RASA1, SMAD3, NEDD4L, KIF6, CYSTM1, SOCS5, MYH10, ARMH3, TBC1D32, ADAP1, MRPS2, KLF9, GPR137B, FASTKD1, ZNF34, POU6F1, CLSTN1, SLC25A12, PTGR1, RELCH, TDP2, SCAI, STK24, ZNF704, UCP2, KCTD1, LAPTM4B, GRHL2, DNAJA1, RSBN1, CACNG5, SGSM3, HNRNPM, TYW2, VAX2, EWSR1, EPB41L5, TELO2, ANKIB1, GREB1, TUBGCP6, PSEN2, ACBD6, PKNOX2, ENTPD4, SYTL1, ALS2CL, PRORP, RUSC2, LCMT1, NTMT1, MCM10, PIGU, BBS1, FOXJ2, MOSPD2, TDRKH, RNASEH2C, ATXN7L3, BCAR1, TPCN2, STXBP4, ZC3H13, RET, PTPN11, COX8A, LASP1, TACO1, FEZ1, TBC1D17, COPB1, KYAT1, FIZ1, FLG, LAMTOR4, MUC3A, JMJD1C, SLC35F4, RRAGD, XAGE2, POMGNT2, ZC3H12D, CLPTM1L, D2HGDH, GABRG2, SP6, F2R, OSBPL2, HNRNPA0, SPRY4, MAFK, NONO, TXLNA, ELFN1, SMYD3, DDX31, MDM2, ONECUT1, NDUFS5, SLC30A5, ZGRF1, MED30, NSDHL, FHIP1A, AKAP17A, BCKDHB, CLN3, DPH1, SNX8, MRPS28, IKZF3, SLC35E3, ZNF738, AIFM2, PUDP, CSE1L, ENO2, GABRA3, DPH7, KIF23, COX5B, CERS6, IQGAP1, NHLRC3, ANKLE1, BLTP3A, COMMD9, PSME2, DRG2, KCTD3, POFUT1, NAP1L1, DSP, GPNMB, ITGA3, MIB2, HMGA2, TIMM17A, FADS1, GDPD5, COG7, SLC17A1, ZNF880, HOXC4, SPRYD7, DYRK4, HTR4, HSPA13, AHNAK, TMEM205, LMNA, PARD3, YWHAH, GSAP, C1GALT1, EIF3D, PITPNM2, TBC1D2B, PPP3R1, SCARA5, UXT, POLR2F, YWHAQ, RPS6, TMEM258
